Gene lists read by software from the paper's tables and supplementary files (Rummagene). Names were converted to human gene symbols, whatever the organism studied; row order is not kept.

Genes (7): CCR5, CTNNA2, MKNK2, ONECUT2, PCDH9, RALB, SSC5D
Column: elife-97682-supp7.xlsx-sT7_GDC_ESCA_RNAseq-GeneSymbol

Genes (204): ACSM2B, AGTR2, AIMP2, ALG10, ALG10B, AP2S1, APCS, ARHGAP36, ARL16, BAD, BIN2, BMP6, BRINP1, C10orf53, C17orf107, C8orf76, C9orf85, CCNT2, CD209, CDH9, CEBPZ, CELA2A, CFAP299, CFHR2, CHCHD2, CHMP5, CHP2, CHST1, CINP, CLEC14A, CLEC4D, CLPB, CNTN4, COG4, COG8, COL5A3, COPA, COPG2, CXCR1, CYP2A13, DAXX, DCAF13, DEFA3, DPM2, DRAM1, DSG4, ECEL1, EIF3H, EIF3I, EIF3L, ELL, ERCC4, ERGIC3, ESRRG, F13A1, F13B, FAM170A, FATE1, FBLIM1, FBXO24, FCRL5, FGF12, FGFBP1, FOLH1, FOXD4, FPR1, FSAF1, GABRQ, GADL1, GPR50, GRIN2B, GRM3, GRM8, GRXCR1, IDO2, IFRD2, IFT43, IL22, IL7, ILDR1, ING4, IRF6, IVL, KCTD16, KLHL12, KRT34, KRT76, LARP6, LGALS12, LRRC3B, LSG1, LY9, LYLDT1, MAGEB6, MECOM, MED31, MED6, MROH2B, MRPL27, MRPL53, MRPL54, MYH2, NDOR1, NDP, NDUFA13, NDUFB9, NGDN, NLRP11, NLRP8, NMUR2, NOLC1, NOP10, NRXN3, NUP107, OPALIN, OR2A25, OS9, PAK5, PAPPA2, PCDH18, PCDHA11, PCDHB2, PDE6C, PHF5A, PID1, PLCXD2, PLEK, POTEG, POTEH, PPDPFL, PPIB, PPIL2, PRAMEF15, PRKAG1, PRND, PRSS37, PRSS58, PSG1, PTPRR, RBM22, RBM47, REG3A, REG4, RNF152, RPL27A, RPL37, RPP40, RPS11, RPS27, RRP12, RTL6, RUSF1, SDHAF3, SERPINA1, SERPINA7, SERPINB3, SH3GL3, SI, SIGLEC14, SIRPB2, SIRT7, SKIC2, SLC16A9, SLC22A10, SLC24A3, SLC30A8, SMG8, SMR3B, SNRPD2, SPANXB1, SPATS1, SPIC, SPRR2E, ST6GALNAC4, STPG2, STX1B, STXBP4, SYPL2, TACR3, TAF9, TAFA1, TAFA4, TAPBP, TAS2R38, TIMM21, TMEM200A, TMEM208, TMEM258, TOMM22, TRAPPC13, TRAT1, TRIM48, UGT2B4, UMPS, UQCC1, VEGFC, WDR74, ZC3HC1, ZNF491, ZNF606, ZNF682, ZNF804A, ZNF99, ZNHIT1
Column: elife-97682-supp7.xlsx-sT7_GDC_SKCM_RNAseq-GeneSymbol

Genes (165): ABCB10, ABHD2, ADAR, AMPD1, ANKH, AP3M2, AR, ARHGAP29, ARHGEF9, ARID4B, ARL4D, AVEN, B4GALT5, BLNK, BLTP1, C1QTNF2, C6orf62, CADM1, CAND1, CASP7, CAV1, CCAR1, CCDC57, CCSAP, CDC20, CENPT, CEP128, CEP97, CHSY3, CLCN3, CLDN7, CLEC4D, CMC4, COL16A1, COL8A2, COX20, CPE, CPEB4, CPSF2, CTBS, DAAM1, DCAF12, DNAJC3, DPYSL2, ELFN2, EPOR, EXTL2, FAM174A, FBXO48, FKBP2, FNBP1L, GABRR1, GPR171, GPX5, GRIA2, GSTK1, GTF2A1, HELB, HEXIM1, HHIP, HMCN1, HOXD4, HSP90AB1, HTR2B, IFT70A, ILKAP, ING3, JARID2, KAT2B, KATNB1, KDM1B, KIAA0319, KLF15, KLHL15, KNOP1, KPNA4, LGSN, LHCGR, LHFPL6, LPGAT1, LRP6, LRRC2, LRRC4, LRTM1, LSM2, LSM5, MACO1, MACROH2A1, MAP3K21, MAP3K7, MAPT, MGAT4A, MGP, MMP16, MRGBP, MRPS35, MTMR11, MYBBP1A, NFKBIA, NIPAL1, NIPBL, NPC1, OIT3, ONECUT1, OTUD4, OXNAD1, PABPC3, PALM2AKAP2, PAX3, PDPN, PHF12, PIGC, PKP4, PLD5, PRAMEF17, PRPF38B, PSMB5, PTGER3, PUM2, RAB3GAP2, RBM15, RBM27, RBMS3, RCAN2, RNF10, S100A6, SAMD4A, SCN2B, SCYL3, SLC12A6, SLC25A42, SLC30A9, SLC41A2, SLCO3A1, SMAD9, SNAPC3, SNRNP27, SNX31, SORCS1, SP8, SPATA6, SPDL1, SRSF10, STC1, STX17, SV2C, TASOR, TENM4, TEX11, TGFB2, TSR1, TXNDC17, TXNDC9, UBE2T, USP33, UXS1, VPS29, VPS50, WDR41, YTHDC1, ZFR, ZIM3, ZMPSTE24, ZNF804A, ZNRF3
Column: elife-97682-supp7.xlsx-sT7_GDC_STAD_RNAseq-GeneSymbol

Genes (6): ADAR, AR, CASP7, CAV1, CLDN7, RBM15
Column: elife-97682-supp7.xlsx-sT7_GDC_STAD_RPPA-GeneSymbol

Genes (1555): AAK1, ABCA8, ABCB10, ABCB7, ABHD11, ABHD13, ABHD17B, ABHD2, ABI2, ABI3BP, ABRAXAS2, ACAD8, ACAT2, ACKR1, ACKR3, ACKR4, ACSL4, ACTG1, ACTN4, ACVR2A, ACVR2B, ADAMTS13, ADAMTS5, ADAMTSL3, ADAR, ADARB1, ADGRA2, ADGRG2, ADGRL3, ADO, ADRA1D, ADRA2A, ADRB1, AEBP2, AFF1, AFTPH, AGBL1, AGBL5, AGER, AGO3, AGO4, AGPAT4, AHR, AKAP19, AKAP6, AKIP1, AKIRIN1, AKTIP, ALKBH5, ALKBH8, ALPL, ALX1, ALYREF, AMBRA1, AMFR, AMMECR1, AMMECR1L, AMOTL2, AMPD1, ANAPC16, ANGPT2, ANGPTL1, ANK3, ANKH, ANKHD1, ANKRD12, ANKRD13C, ANKRD29, ANO10, ANO5, ANTXR1, ANXA11, ANXA8L1, AP1G1, AP1S2, APPBP2, AQP11, AQP4, AQP7, AR, ARCN1, ARF5, ARHGAP12, ARHGAP26, ARHGAP36, ARHGEF10L, ARHGEF26, ARHGEF5, ARHGEF7, ARID1B, ARID2, ARID3B, ARID4B, ARK2C, ARK2N, ARL13A, ARL15, ARL4C, ARMCX3, ARPC1A, ARPP19, ARPP21, ARRDC3, ASB7, ASH1L, ASPHD2, ASTE1, ASXL2, ASZ1, ATG4B, ATG7, ATP11B, ATP11C, ATP1A2, ATP1B4, ATP2B1, ATP2B3, ATP2B4, ATP6AP2, ATRN, ATRNL1, ATRX, ATXN1, ATXN10, ATXN7L3B, AVEN, B3GAT2, B3GNT5, B4GALT5, BAAT, BABAM1, BACH2, BAG5, BAK1, BAZ1A, BAZ1B, BAZ2B, BCKDHB, BCL11A, BCL11B, BHLHE40, BHLHE41, BHMT, BIN1, BIRC6, BLNK, BLOC1S4, BMP2, BMPR1A, BNIP3, BOK, BPNT1, BPNT2, BSND, BTBD10, BTBD7, BTG3, BUB3, BUD23, BZW2, C10orf53, C11orf58, C11orf87, C14orf119, C15orf40, C1QL3, C1orf198, C2CD2, C2orf80, C3orf18, C3orf70, C5orf24, C6orf120, C8orf48, CA3, CA9, CAB39, CABYR, CACNA1C, CACNB4, CACNG2, CADM1, CALM2, CAMK2N1, CAMSAP2, CANX, CAPS2, CARTPT, CASKIN1, CASZ1, CAV1, CBFA2T3, CBFB, CBLB, CBLN4, CBY1, CCDC102A, CCDC121, CCDC47, CCDC85A, CCL7, CCND2, CCND3, CCNI, CCR5, CCR7, CCRL2, CCSAP, CD209, CD2AP, CD69, CD8B, CD93, CDC20, CDC25A, CDC25C, CDC42, CDC42SE2, CDC50A, CDCP2, CDH1, CDH11, CDK14, CDK2AP2, CDK5R1, CDK9, CDKN1B, CDKN1C, CDR2, CDR2L, CELA2B, CELSR2, CEMIP2, CEP170, CEP41, CEP97, CERS2, CFHR4, CGGBP1, CHD5, CHD6, CHD9, CHKA, CHM, CHMP1B, CHST1, CHST15, CHSY3, CIITA, CIMAP2, CITED1, CITED2, CLASP1, CLCN5, CLIC2, CLRN1, CLVS1, CMIP, CMPK1, CMTM6, CMTR2, CNNM1, CNNM4, CNOT11, CNOT2, CNOT7, CNTN1, CNTN4, CNTNAP1, CNTNAP4, COBLL1, COL15A1, COL16A1, COL17A1, COL1A2, COL3A1, COL4A5, COL6A3, COL7A1, COLGALT2, CORO2B, COX4I2, CP, CPD, CPE, CPNE8, CPQ, CPSF2, CPSF6, CPT1A, CREB5, CREBL2, CREBRF, CRHR1, CRIM1, CRLF3, CROCC, CRTAP, CRYZ, CSE1L, CSMD3, CSNK1A1, CSNK1E, CSNK1G1, CST11, CTBP2, CTBS, CTDSP1, CTDSPL2, CTHRC1, CTNNA2, CTTNBP2, CTTNBP2NL, CWC22, CWH43, CXCL13, CXCL5, CXCR2, CXCR4, CYB5B, CYB5R4, CYCS, CYGB, CYP11A1, CYP4Z1, CYP51A1, CYP7B1, CYTH1, DAAM1, DAZAP1, DBI, DCAF12, DCAF12L1, DCAF4L1, DCAF4L2, DCAF5, DCAF6, DCAF8L1, DCBLD2, DCPH1, DCUN1D1, DCX, DDHD1, DDX18, DDX25, DDX3X, DDX59, DEDD, DEFB129, DENND2C, DENND4B, DESI2, DGKH, DHX57, DIAPH1, DIAPH2, DIO2, DIPK1A, DIPK2A, DIXDC1, DLG2, DLG3, DLG4, DLGAP2, DLGAP4, DLX3, DLX5, DMTN, DNAH7, DNAJB5, DNAJC1, DNAJC11, DNAJC14, DNHD1, DNMT3A, DOCK1, DOCK3, DOCK9, DPH3, DPP4, DPP6, DPYSL2, DSC3, DSCAM, DST, DTX3L, DUSP21, DUSP6, DUSP8, DYNC1LI2, DYNLRB2, DYNLT2, DYRK1B, DZIP1, EAF1, EBF2, EDEM2, EDEM3, EFCAB14, EFNA3, EGFL8, EGR1, EHF, EHMT1, EIF1, EIF3I, EIF3J, EIF4E3, EIF4EBP2, EIF4G1, EIF5A2, EIF5AL1, ELAVL1, ELAVL3, ELAVL4, ELFN2, ELK1, ELK3, ELMO1, ELOVL2, ELOVL5, EML4, EMSY, EMX2, EN1, ENDOV, EPB41, EPB41L1, EPC2, EPHA7, EPHA8, EPHB1, EPN2, ERBB4, ERC2, ETV6, EXO5, EXOSC7, EXTL2, EYA4, F13A1, FAHD2A, FAM120A, FAM120C, FAM133A, FAM13A, FAM174B, FAM217B, FAM222A, FAM227B, FAM228B, FAM43B, FAM81A, FAP, FAT1, FAT2, FAT4, FBN1, FBN2, FBXL3, FBXO28, FBXO33, FBXO46, FBXO48, FBXW11, FCRL3, FERRY3, FEZF1, FGA, FGD4, FGFBP1, FGFR2, FHIP2A, FLRT1, FLRT2, FLRT3, FLT1, FMNL2, FMR1, FNBP1L, FNDC3B, FNTA, FOXC1, FOXD3, FOXD4, FOXG1, FOXJ2, FOXJ3, FOXK1, FOXN2, FOXO1, FOXO4, FOXP1, FOXR2, FRMPD4, FRYL, FSTL1, FSTL5, FUBP3, FUT8, FUT9, FXR1, FYTTD1, FZD5, FZD7, G3BP1, GABBR2, GABRR1, GADD45GIP1, GALC, GALNT7, GARRE1, GDA, GET1, GFRA1, GFRA2, GGPS1, GKN2, GLI3, GLRA2, GLRA3, GNAI3, GNAZ, GNPAT, GNPDA2, GOLGA3, GOLGA6L6, GOLGA6L9, GOLGA7, GOLT1B, GOPC, GPC2, GPC4, GPM6A, GPR137B, GPR173, GPR35, GPR85, GPR88, GPX5, GPX8, GRAMD2A, GRHL2, GRIA2, GRIA3, GRIA4, GRK2, GRK4, GRK7, GRM3, GRM7, GSE1, GTF2H5, GXYLT1, H1-0, H2BW1, HAND2, HAPLN1, HAS2, HCN1, HDAC4, HDGF, HDIP1, HEATR9, HELZ, HENMT1, HEXIM1, HEXIM2, HEY1, HFE, HHIP, HHLA1, HIC2, HIF1A, HIPK1, HIVEP1, HIVEP2, HLA-DOB, HLCS, HLTF, HMCN1, HMGA2, HMGCR, HMGN1, HMMR, HNF1B, HNMT, HNRNPA2B1, HNRNPK, HOMER1, HOXA10, HOXA13, HOXA7, HOXA9, HOXC10, HOXC6, HOXD1, HOXD10, HOXD3, HPCAL4, HPRT1, HPS3, HS2ST1, HS3ST3B1, HSDL2, HTR2A, HTR2C, HUNK, HUWE1, HYCC2, ICA1, IDH3G, IDI1, IDS, IFI16, IFT56, IFT70A, IGF1R, IGF2BP1, IGF2BP3, IGFBP5, IGFL3, IGSF3, IKZF2, IKZF5, IL1R1, IL22, IL2RA, ILKAP, ILRUN, ING2, ING3, INHBA, INPP5F, INSIG1, INSIG2, INSYN2A, INTS3, IPO13, IQCH, IQCJ, IQSEC2, IRAK1, IRF2BPL, IRX3, ISL1, ITGA5, ITGB8, ITPR2, ITPRIPL1, ITPRIPL2, JAKMIP2, JARID2, JAZF1, JPH4, JUNB, JUND, KANSL1, KARS1, KAT2B, KAT6B, KATNB1, KBTBD11, KBTBD4, KBTBD8, KCNA6, KCNC1, KCND1, KCND2, KCNJ14, KCNJ2, KCNJ8, KCNK1, KCNK16, KCNK2, KCNMA1, KCNQ5, KCTD15, KCTD16, KCTD9, KDM5A, KDM5B, KDM5C, KDSR, KHDRBS2, KHDRBS3, KIAA0232, KIAA0586, KIF1B, KIF20A, KIN, KLF11, KLF13, KLF9, KLHL42, KPNA3, KPNA4, KPNB1, KRT27, KRT31, KRTAP19-3, KRTAP5-7, KRTCAP3, KTN1, LARP1, LARP4B, LATS2, LCA5, LDLRAD3, LENG8, LEPROTL1, LFNG, LGSN, LHCGR, LHFPL6, LHX6, LIFR, LIN28B, LIN9, LIPM, LMO3, LMO7, LNPK, LONRF1, LPAR2, LPAR4, LPP, LRCH2, LRFN5, LRP1, LRP12, LRP6, LRRC2, LRRC4, LRRC46, LRRC57, LRRC8A, LSM11, LSM14A, LSM2, LTA4H, LURAP1L, MACF1, MACIR, MACROH2A1, MAEA, MAF, MAFB, MAFF, MAGEA1, MAGEA4, MAK, MAL, MAP1LC3B2, MAP1LC3C, MAP2K7, MAP3K10, MAP3K21, MAP3K7, MAP3K7CL, MARCHF1, MARCHF3, MARCKS, MATR3, MAX, MBD6, MBLAC2, MBNL1, MCCC2, MCF2, MECP2, MED13, MED13L, MED14, MED28, MED8, MEF2C, MEF2D, MEIS2, MEP1B, METAP2, METRNL, METTL16, METTL2A, METTL2B, MEX3A, MGAT3, MGAT4A, MIB1, MIDEAS, MIER2, MIER3, MINDY2, MINK1, MKLN1, MKNK2, MKRN1, MKRN3, MLIP, MLLT1, MLLT11, MLLT3, MLLT6, MMP16, MNDA, MOCS3, MORC3, MORF4L1, MOSPD1, MRAS, MRC2, MRGBP, MROH9, MRPL28, MS4A1, MSC, MSL2, MT1H, MTERF1, MTF1, MTG2, MTMR11, MTMR6, MTMR7, MTPN, MTSS1, MXD1, MYADM, MYBBP1A, MYH8, MYO1A, MYO6, MYPOP, N4BP2L2, NAA15, NAB1, NCAM1, NCAPG, NCK2, NCKAP5, NCOA1, NCOA7, NCS1, NDFIP1, NDUFS1, NECTIN1, NEDD4L, NEDD9, NEGR1, NET1, NETO2, NEUROD4, NEXMIF, NEXN, NF1, NFAM1, NFASC, NFIB, NFKBIA, NHS, NIN, NIPBL, NKAIN2, NKAPL, NKX2-2, NLGN1, NLGN3, NLK, NLRC4, NLRP7, NME5, NOL4, NONO, NOP10, NPAP1, NPC1, NPTN, NPTX1, NPTXR, NPVF, NPY5R, NR1H4, NR2F2, NR4A2, NRARP, NRAS, NRCAM, NREP, NRIP1, NRK, NRP1, NSMAF, NSUN2, NT5DC1, NTM, NTNG1, NTRK3, NUDT4, NUFIP2, NUMBL, NUP153, NUP50, NUS1, NXT2, OIT3, OLIG2, OMA1, ONECUT1, ONECUT2, OR51E1, OR5V1, OR9Q1, OSBPL9, OTUD1, OTUD4, OTUD7B, OXSR1, P2RX7, PABIR2, PABPC1, PABPC1L2A, PABPC3, PABPC5, PAK2, PAK5, PALM2AKAP2, PAPOLA, PAPPA, PARP16, PATE1, PAX3, PAX5, PCDH15, PCDH17, PCDH19, PCDH9, PCDHB10, PCDHB11, PCDHB15, PCDHB16, PCDHB3, PCDHB7, PCGF2, PCK1, PCNP, PCNX1, PCOLCE2, PCYOX1, PDCD1LG2, PDCD4, PDE10A, PDE3A, PDE4A, PDE5A, PDGFB, PDGFRA, PDGFRB, PDIK1L, PDP2, PDPK1, PDSS2, PEG10, PER2, PEX13, PEX5L, PFN1, PHF2, PHF21B, PHLDB2, PHOX2B, PIK3AP1, PIK3R1, PIP5K1A, PITPNM2, PIWIL1, PKNOX1, PKP4, PLAG1, PLCB1, PLCXD3, PLD5, PLEKHA3, PLEKHO2, PLK2, PLPP3, PLRG1, PLS3, PLSCR4, PLXNB3, PLXND1, PMP2, PMP22, PNISR, PNLIPRP3, POF1B, POGZ, POLR3B, POTEH, POU3F2, POU4F2, PPARA, PPARGC1A, PPFIA4, PPHLN1, PPIP5K2, PPP1CB, PPP1R12A, PPP2R1B, PPP4R3B, PRAMEF17, PRDM5, PREX1, PRF1, PRKACB, PRKACG, PRKCA, PRKCE, PRKG1, PRKN, PRP4K, PRPF39, PRPF40A, PRR16, PRR27, PRRC2B, PRRX1, PRSS37, PSD, PSG5, PSMB5, PSMD11, PSPH, PTCH1, PTEN, PTGS2, PTOV1, PTPN4, PTPRD, PTPRG, PTX3, PUM2, PURB, PURG, PWWP3B, RAB11FIP2, RAB14, RAB1A, RAB22A, RAB28, RAB3B, RAB7A, RAB9B, RABGAP1, RABGAP1L, RABL2B, RAC1, RAD21, RAD23B, RAG1, RALB, RALGAPA2, RALYL, RAP1B, RAP2B, RASSF6, RASSF9, RBBP5, RBM12, RBM24, RBM47, RC3H1, RCC2, RCHY1, RCN2, RCVRN, RDH10, REEP1, REP15, REPS2, RERGL, RESF1, RET, RETNLB, RFTN2, RFX4, RFXAP, RGL1, RGPD4, RGS8, RHOT1, RICTOR, RIMKLB, RIMS2, RIPK1, RLIM, RMDN2, RNASEH2B, RND3, RNF10, RNF103, RNF11, RNF13, RNF19A, RNF2, RNF32, RNF38, RNF4, RNF6, ROBO1, ROBO2, ROBO3, ROCK1, ROCK2, RPN2, RPS6KA1, RPS6KB1, RRS1, RSBN1L, RTKN2, RTL8C, RUNX1, RUNX1T1, RWDD2B, RYBP, RYR3, S1PR3, SACS, SALL1, SAMD4A, SAMD5, SAMTOR, SAT1, SATB1, SATB2, SCD, SCML2, SCN1A, SCN2A, SCN2B, SCN3A, SCN9A, SDC2, SEC24A, SEL1L, SEL1L3, SELENON, SELL, SEMA4D, SEMA5B, SENP1, SENP2, SENP5, SEPTIN11, SEPTIN7, SEPTIN9, SERPINA10, SERTAD4, SET, SETD5, SETD7, SFN, SFTPA1, SGCB, SGCZ, SGK1, SGMS1, SGTB, SH2D1A, SH3BGRL2, SH3D19, SH3GLB1, SH3PXD2A, SHC1, SHC4, SHOX2, SIAH1, SIKE1, SIPA1L2, SIPA1L3, SIX4, SIX5, SKIDA1, SLC16A7, SLC17A6, SLC1A5, SLC25A16, SLC25A23, SLC25A26, SLC25A33, SLC2A13, SLC2A3, SLC30A9, SLC35G1, SLC35G5, SLC38A2, SLC38A9, SLC44A1, SLC44A3, SLC4A4, SLC5A3, SLC6A1, SLC6A15, SLC6A3, SLC6A6, SLC71A1, SLC7A8, SLCO3A1, SLF2, SLFN12L, SLITRK1, SLITRK2, SLITRK3, SLITRK4, SLITRK5, SMAD4, SMAD5, SMAD6, SMAP1, SMARCC1, SMG1, SMIM15, SMS, SMURF1, SNAP25, SND1, SNRK, SNRPF, SNX16, SNX22, SNX27, SNX4, SNX9, SOBP, SOCS4, SOWAHA, SOX1, SOX11, SOX2, SOX4, SOX5, SOX9, SP140, SP3, SP8, SPATS2L, SPDL1, SPEN, SPIN4, SPINDOC, SPMIP5, SPPL3, SPRED1, SPRING1, SPSB1, SPTBN1, SPTY2D1, SPZ1, SRF, SRGAP3, SRI, SRPK1, SRRM1, SRRM2, SRRT, SRSF12, SSC5D, SSR1, SSTR1, ST3GAL1, ST3GAL5, ST8SIA3, ST8SIA4, STAMBP, STAR, STARD13, STC1, STIL, STIP1, STK10, STPG1, STX17, STX6, STX7, STXBP6, STYX, SUCO, SULF1, SULT1E1, SUPT16H, SYDE2, SYNE1, SYNPR, SYS1, TAB2, TAB3, TAF7, TAFA2, TAOK3, TAS2R31, TASL, TASOR, TBC1D20, TBC1D9, TBL1X, TBL1XR1, TBR1, TBX2, TBX4, TBX5, TCEAL1, TCEAL7, TCEAL8, TCEANC, TCEANC2, TCF12, TCF3, TCHHL1, TDO2, TDRD7, TEAD1, TEAD2, TEAD3, TECPR1, TENM4, TENT4B, TENT5A, TENT5C, TENT5D, TEX11, TFAP2B, TFAP2C, TFAP4, TGFA, TGFB2, TGFBR1, THAP1, THEMIS, THNSL1, TIAM1, TIGD7, TIMCC, TIMM17A, TIMP3, TJP1, TLL1, TLNRD1, TLX1, TM9SF3, TMC7, TMCO6, TMED7-TICAM2, TMED9, TMEM117, TMEM127, TMEM14C, TMEM151A, TMEM161B, TMEM184B, TMEM196, TMEM198, TMEM236, TMEM254, TMEM35A, TMEM43, TMEM97, TMEM9B, TMOD3, TMPRSS11A, TMSB10, TMSB15A, TMTC3, TMTC4, TNFSF11, TNFSF13B, TNPO1, TNRC6A, TNRC6B, TOB2, TOMM40, TOR1AIP2, TOR1B, TOR3A, TOX, TP63, TPH1, TPM4, TPTE, TRAM1L1, TRAPPC14, TRHDE, TRIB2, TRIM2, TRIM23, TRIM33, TRIM71, TRIM8, TRIM9, TRIML2, TRMT10A, TRMT13, TRMT9B, TRPS1, TSBP1, TSHZ3, TSPAN13, TSPAN15, TSR1, TSR2, TTC17, TTPA, TUBGCP3, TUSC2, TWIST1, TXNDC17, TXNRD3, UBE2A, UBE2G1, UBE2H, UBE2T, UBE3C, UBFD1, UBL3, UBQLN2, UBQLNL, UBR3, UBR7, UBTF, UCHL1, UGGT1, UGT2B10, UHMK1, UHRF2, UNC5C, UPF3A, USP15, USP25, USP28, USP6NL, UTRN, UVRAG, UXS1, VANGL2, VAPA, VARS2, VGLL3, VPS36, VPS37B, VTI1A, WAC, WASF1, WASHC4, WDR33, WDR41, WDR44, WDR45, WDR70, WDTC1, WEE1, WFDC9, WIPF2, WNT7A, WRNIP1, WWC1, WWC2, XKR6, XRN2, XRRA1, YAP1, YES1, YIPF4, YPEL5, YTHDC1, YTHDF3, YWHAZ, ZAN, ZBTB18, ZBTB33, ZBTB34, ZBTB4, ZBTB41, ZBTB43, ZBTB46, ZC3H11A, ZCCHC13, ZCCHC24, ZCCHC3, ZDHHC13, ZEB2, ZFAND4, ZFAND6, ZFHX3, ZFP3, ZFP30, ZFP91, ZHX2, ZIC3, ZIC5, ZMIZ1, ZMPSTE24, ZMYM4, ZMYND11, ZNF107, ZNF112, ZNF117, ZNF121, ZNF148, ZNF217, ZNF230, ZNF234, ZNF264, ZNF281, ZNF287, ZNF302, ZNF346, ZNF362, ZNF385A, ZNF395, ZNF418, ZNF44, ZNF503, ZNF510, ZNF518B, ZNF525, ZNF532, ZNF562, ZNF563, ZNF587, ZNF594, ZNF605, ZNF611, ZNF618, ZNF629, ZNF638, ZNF644, ZNF646, ZNF654, ZNF664, ZNF667, ZNF697, ZNF71, ZNF716, ZNF738, ZNF761, ZNF765, ZNF766, ZNF780B, ZNF800, ZNF844, ZNRF1, ZNRF2, ZNRF3, ZPLD1, ZSCAN5A, ZXDA, ZXDB
Column: elife-97682-supp7.xlsx-sT7_GDC_UCEC_RNAseq-GeneSymbol

Genes (19): ADAR, AR, CAV1, CDH1, CDKN1B, DPP4, EIF4G1, MS4A1, NRAS, PDCD4, PREX1, PTEN, RICTOR, RPS6KA1, RPS6KB1, SCD, SMAD4, YAP1, YWHAZ
Column: elife-97682-supp7.xlsx-sT7_GDC_UCEC_RPPA-GeneSymbol

Paper: PMC11835390 (part 2 of 2)
